Source: Rummagene, which extracts columns of genes from supplementary tables. Genes are given as human symbols even where the study used another organism, and not in the table's order.

Genes (391): TPM1, SF1, DDX1, NOP56, PRPS1, MYO18A, C1QBP, TRAM1, MUC2, DSP, NPM1, PRMT5, PNPLA6, RICTOR, PRPS2, HNRNPD, RPL27, DHX15, OTUD4, RPS11, RPS10, TPR, ERN1, CCAR2, RPL18A, CCT3, VCP, EIF4B, ACTR2, LRPPRC, AP2A1, SRRM1, SLC12A2, RPS5, RPN2, SND1, SF3B2, AGR2, DDX20, MTOR, UBR5, S100A14, KHDRBS1, EEF1D, RPS9, PSMD2, ARFGEF2, SFPQ, MYCBP, LRRFIP2, DDX17, CTNNB1, CASC3, RBM47, MYBBP1A, EIF3M, RPS23, BAG2, RALY, NONO, MYL6, HNRNPK, WDR86, YTHDF2, PRPF19, PLEC, MOV10, RPL38, PCCB, IGF2BP2, NOLC1, S100P, MDN1, HNRNPLL, RPL12, CEPT1, MACROH2A1, RCN2, RPL13, SNRPD2, EFTUD2, DHX30, RPS16, ARL1, SNRPD1, TMOD3, PLS1, IDH2, HACD2, MYO1C, ATP5F1B, TRIM21, RPS3A, DNAJA3, RP9, RPL5, LARP1, SEC61A1, PPP1R9B, DDX21, NOP58, NUFIP2, ARPC2, SLC39A7, MYO1D, RPL10A, LMO7, SVIL, DOCK7, RSL1D1, TMPO, FLII, SF3B5, DPEP1, ITPR3, RAVER2, GAPDH, FRYL, KRT18, FLNA, CCT2, ATXN2L, RPL8, RPL35A, HADHB, PIGR, UBAP2L, MYO1E, RPS27, HSD17B4, PCBP2, MCCC2, ACACA, ILF3, RPS13, LMNB1, BCLAF1, IVNS1ABP, HSP90AA1, H1-5, MYH9, COPA, H4C1, RPL7, FAR2, FMR1, SH3BGRL2, LAD1, AHNAK, MISP, CLTC, NAT10, SLC27A2, TCP1, ARPC5, CTNNA1, HSPD1, HSPA9, H1-2, PABPC1, ITGA6, KPNB1, WDR77, MCM5, SF3A2, EIF4G1, RPL7A, LRRC59, ATP1B1, MPRIP, G3BP2, HACD3, TOP1, POLR2H, MYO1A, THRAP3, LSR, PRPSAP2, FUBP3, XRCC5, XRCC6, PTBP1, HNRNPM, PABPC4, EIF3I, CTNNA2, H1-0, TPM4, BSCL2, MAP7, HNRNPUL2, EPRS1, MYH14, PURA, RPS15A, MATR3, CAPZA1, ATP2A2, RPS18, EEF1E1, UPF1, DECR1, KPNA4, EMD, JUP, EEF1B2, SNRPA1, EIF3H, SF3A1, PSMD13, TMED2, PCCA, RPS19, LMNA, EIF3A, PSMC4, ITPR2, YWHAZ, RPL19, VDAC2, RPS8, HNRNPUL1, RPL31, EPCAM, H1-3, RPS14, LGALS3, ALDH3A2, RPS3, RPS6, MYO1B, HDLBP, EWSR1, DYNC1H1, GLUD1, MTHFD1, LMNB2, ITGB4, GEMIN4, VIL1, EIF3F, HP1BP3, PSMD3, ARHGEF17, RPL28, RTCB, ARPC3, PNN, CEP131, MYO5B, CAPZA2, CLINT1, DHRS2, HNRNPR, SMN1, HNRNPA0, PDIA3, SYNCRIP, RPS12, PRKDC, STAU1, SERBP1, TFG, HNRNPA2B1, HSPA5, RPS17, MYO5C, PDIA6, GSN, PC, CCT5, RPS4X, SAP18, FAM120A, RPS7, SF3B1, PRPF8, H1-10, ARPC4, TCOF1, RPL17, ATP5F1A, ADD3, SEC16A, S100A16, MYO6, RPS25, PRRC2C, TUBB4B, GCN1, HADHA, HSP90B1, ALDH1L1, CTNND1, TPM3, NUCLEOLIN, HSP90AB1, EIF4A3, SRRM2, PKP2, RPL36AL, TRIM28, CAPZB, PRPSAP1, RPL10, RPL11, ILF2, EIF3E, GNAS, CCT7, RPL24, CCT4, RPL4, RPN1, MVP, LGALS4, RPL9, FUS, RPL23A, CEP70, SUB1, PPIB, RPL6, RPS27L, DNAJA2, IQGAP1, PYCR1, ERH, ACIN1, ACTN4, FLNB, PARP1, NUMA1, RPL15, ELAVL1, FBL, CANX, ADAR, ARPC1B, DHX9, CDC37, HNRNPA3, HNRNPAB, HNRNPL, DKC1, SNRPD3, GANAB, RPS2, ERN2, RABL3, IGF2BP3, HNRNPU, DNAJB1, SPTAN1, DDX6, ADD1, PABPN1, TUBB, GNG12, RPL21, MAP4, FXR2, CTTN, CCDC9B, YBX1, MUC13, ENO1, CCT6A, CCT8, RPL3, BANF1, LIMA1, RPS15, DSG2, TAF15, TPP2, YBX3, RBM14, RPLP2, EEF2, PGAM5, SPTBN1, RPS24, EPPK1, HSPA8, EZR, PKP3, DDX5, ACTR3, AKAP8, MCCC1
Column: 44318_2023_15_MOESM2_ESM.xlsx-ERN1_IP_LS174T_cells-Gene_names

Genes (380): GANAB, CCT3, HP1BP3, EIF4G1, RPS12, DDX17, ATP5F1A, MAP7, HSP90B1, ILF2, LYAR, RPL22, CTNNA2, EIF4B, TARDBP, STIP1, RPL5, NOP56, DDX18, LRRC59, LRPPRC, RPS5, SEC61G, TPM1, EIF4A3, RPS3A, DDX6, ATP1B1, PARP1, MISP, RPL7, ERN2, TECR, HSPA1L, TRAM1, NUFIP2, HNRNPD, SF3B2, RCN2, SLC27A2, ITGA6, RPS24, EIF3L, RRBP1, GAR1, HEATR1, SLC12A2, RP9, HNRNPL, RPS4X, CTTN, RPS3, EPPK1, PTBP1, G3BP2, ADD3, PFN1, RPL7A, C1QBP, PHB2, HACD3, RPS2, SRRM2, WDR36, RBM39, FRYL, RPS25, TAF15, RPSA, EIF3F, RPN1, RPL28, HNRNPA0, TOP1, NUMA1, PRPSAP2, CCT4, RPL4, PCCB, GCN1, MYBBP1A, H1-2, RAN, RPS6, PGAM5, RPL17, DDX20, MYO1A, RPS15A, MCCC2, LMNB2, RBM47, CS, MVP, NONO, DDX5, FMR1, ARPC4, GAPDH, DNAJA3, RPS13, HNRNPAB, FARSA, BAG2, RPL30, HNRNPA2B1, CCT8, EEF1B2, PPIB, DNAJA2, RICTOR, BCLAF1, RPS27, MTHFD1, LMO7, YBX3, PRPSAP1, RPS9, SRPRB, ELAVL1, HSD17B4, DNAJA1, AP3D1, ALDH1L1, HNRNPUL2, MYO5B, CEP131, HSPD1, LIMA1, H1-10, TMOD3, RPL36, MYH14, FXR2, DKC1, ERH, RAVER2, RPS10, YBX1, RPLP2, CCT7, RNPS1, EIF3E, EPRS1, DDX21, LGALS4, HSPA5, RTCB, RPL18, HMGB2, THRAP3, STOML2, RPS15, HNRNPR, LARP1, RPS7, RPL18A, TPR, CTNNB1, SFPQ, DSP, MUC2, MAP4, FLII, NOLC1, KPNB1, CDKAL1, SND1, SERBP1, ACTR3, UBTF, AGR2, AKAP8, IVNS1ABP, TRIM21, HSD17B12, SEC16A, PDIA6, SEL1L3, EEF1D, SHMT2, NOP2, RPS18, MTOR, MACROH2A1, MYO1E, GIGYF2, MYO5C, CCDC9B, ARPC3, EZR, HAX1, FBL, TMPO, HNRNPUL1, PRMT5, RPN2, KHDRBS1, CCT6A, COPA, SF1, ATP5F1B, MATR3, VIL1, HMGN2, SLC39A7, ADAR, TUBB, RPL22L1, RPL8, MCCC1, FLNB, IQGAP1, ARPC1B, TPP2, YWHAZ, GEMIN4, MYO1D, DHX15, RPS23, SPTBN1, CAPZB, YTHDF2, TUBA4A, SNRPD1, RPL3, IGF2BP2, TPM4, CTNNA1, DDOST, HNRNPU, CDH1, PKP2, CLINT1, EMD, SURF4, CTNND1, NOP58, FLNA, RPL15, RPS27L, HNRNPK, HSP90AA1, DHX9, EIF3D, ESYT1, PRPF8, DYNC1H1, MYL6, RPL11, EIF2S1, UPF1, H1-5, RPL13, MYO1B, DHCR24, H4C1, RPL27, RALY, ARPC2, ITGB4, SAP18, ITPR3, RPS11, GNAS, ERLIN1, FAM120A, MYO1C, EDF1, RPL38, DOCK7, IDH2, PCBP2, CLTC, CDC37, EWSR1, CPT1A, ATXN2L, SQOR, SNAP23, CAPZA1, CASC3, ACTR2, LGALS3, ADD1, DPEP1, NAT10, OGDH, MPRIP, RPL13A, SVIL, RPL12, SF3B1, PNPLA6, MYO6, RPS19, PIGR, TRIM28, HNRNPF, ACACA, RPS14, HSP90AB1, SUB1, RPL14, SYNCRIP, HNRNPA3, DHRS2, DNAJB1, LMNA, HSPA9, PRKDC, EIF3A, CCAR2, RPL19, PC, JUP, DDX1, PRRC2C, RPL23A, RSL1D1, MYO18A, SF3B3, EIF6, S100A16, LMNB1, WDR77, RPS16, BANF1, SPTAN1, CCT2, ARPC5, IGF2BP3, PYCR1, PLEC, PSMC4, EPCAM, DSG2, TCOF1, ATAD3A, RPL21, HADHA, SRRM1, RPL10, CCT5, RPL6, HNRNPM, ERN1, KEAP1, NUCLEOLIN, RPL27A, H1-0, NPM1, HSPA8, PKP3, RTRAF, UBR5, TCP1, BSCL2, RPS8, KRT18, DHX30, XRCC5, RPS17, MYH9, SNRPD2, ARFGEF2, GNG12, EEF2, ILF3, RPL24, TPM3, RPS29, S100P, RPL35A, XRCC6, PCCA, LAD1, ATP2A2, RPL10A, ALDH3A2
Column: 44318_2023_15_MOESM2_ESM.xlsx-ERN2_IP_LS174T_cells-Gene_names

Paper: PMC10907643
